Paper: PMC12259471
Source: Rummagene, which extracts columns of genes from supplementary tables. Genes are given as human symbols even where the study used another organism, and not in the table's order.

Column: 44161_2025_655_MOESM7_ESM.xlsx-5a-Unnamed_7
Genes (14): APLNR, BGN, COL18A1, ELN, FBLN2, FSTL1, IGFBP3, MARCKSL1, MEST, NQO1, NREP, PRCP, RFLNB, TLL1

Column: 44161_2025_655_MOESM7_ESM.xlsx-5a-Unnamed_19
Genes (7): ANGPT2, LEPR, NDRG1, PDE2A, PIM3, SELENOP, TSPAN13

Column: 44161_2025_655_MOESM12_ESM.xlsx-EDF2f-Extended_Data_Figure_2f_Conservation_analysis_between_mouse_and_human_skin_EC_clusters
Genes (52): ACE, AIF1L, ALPL, AMD1, ARL15, ATP13A3, ATP2A3, BMX, BST2, CDC42BPA, CGNL1, CLDN5, COL5A2, COL8A1, CP, CX3CL1, DLL4, EFNA5, EFNB2, EMP3, EPAS1, FBLN2, FBLN5, FHL1, FN1, GJA4, GJA5, GLUL, HEY1, HEY2, HS3ST1, ICAM2, IFIT1, IGF2, IGFBP3, JAG1, LTBP4, MECOM, OAS2, PCSK5, PIK3R3, PLD1, PODXL, PRDM16, RGS3, SEMA3G, SIPA1L2, SOX17, SPECC1, SULF1, TOX2, VEGFC

Column: 44161_2025_655_MOESM12_ESM.xlsx-EDF2f-Unnamed_1
Genes (137): ABCC12, ABR, ACVRL1, AGPAT1, ANKRD11, APBA1, ARHGAP44, ATP2B2, ATP7A, AZIN1, BBIP1, BCAN, BSG, C12orf71, CA7, CCDC170, CCND2, CCNY, CCRL2, CD24, CD2AP, CD82, CDH26, CEACAM1, CLU, CLVS1, CMIP, COL18A1, CST3, CTHRC1, CTSD, CYTH3, DAAM1, DHH, DMTN, DRAM1, EDN1, EFNA1, EGFL8, ELN, EMP2, EOGT, EPHX1, EPS8L2, F11R, FADS2, FAM181B, FBN1, FOXP1, FRK, FRYL, FSTL1, GADD45G, GPER1, GPR21, HACD4, HAP1, HEG1, HLA-A, HTRA1, IFITM10, IGFBP4, IMMP1L, ITGA5, ITGB3, ITM2B, ITPR3, KCNE3, KCNN4, KDSR, KNTC1, KPRP, LAMA3, LAMB2, LIMA1, LMO2, LOX, LRRC32, LRRC3B, LSR, LURAP1, MAGIX, MARVELD1, MGP, MLLT3, MMRN2, MOS, MYLK, NF2, NHSL2, NIPAL3, NMNAT3, NOTCH1, PALLD, PDCD4, PRDX4, PROM1, PSME2, PTCHD1, PTPRB, RBP1, REPS2, RFK, RPS6KA6, RTP4, SCARA3, SCNN1B, SDC1, SERPINF1, SLC10A4, SLC5A3, SLCO3A1, SMAD7, SMPDL3A, SOX13, ST6GALNAC3, STMN2, SYT11, TACC3, TAPBP, TGFBR2, TM4SF1, TM6SF1, TMEM109, TMEM158, TPST1, TRIM47, TRPC6, TRPM6, TSPO, TUBB2B, UNCX, USP27X, VIM, WBP2, ZNF43, ZNF697

Column: 44161_2025_655_MOESM12_ESM.xlsx-EDF2f-Unnamed_2
Genes (436): A2M, ABCB1, ABL2, ACTB, ACTG1, ADAMTS1, ADAMTS6, ADAMTS9, ADGRE5, ADGRF5, ADGRG1, ADM, ADRA2A, AFAP1L2, ANKRD28, ANKRD33B, ANKRD37, ANXA3, APOA1, APOL4, APOLD1, ARHGAP10, ARHGAP24, ARHGAP4, ARHGAP6, ARID5A, ARID5B, ARMCX2, ARSJ, ASNS, ASRGL1, ASS1, ATG14, ATOSA, B3GNT5, B4GALT1, BCL2L11, BCL6B, BIRC3, BMP6, BTG2, BTNL9, CA5B, CALD1, CALM1, CAP2, CAPRIN2, CAPS, CCDC3, CCDC80, CCL8, CD200, CD44, CD83, CDA, CDC14B, CDK19, CDS1, CEBPB, CENPF, CEP85L, CFH, CHCHD10, CHRM3, CITED4, CLDN10, CLDN14, CLIC3, CLIC5, CLMN, COL10A1, COL1A2, COL21A1, COL6A1, CPEB4, CPM, CRADD, CREB5, CREM, CRIP1, CRISPLD1, CRYBG3, CSNK2A2, CTNNB1, CUBN, CXCL12, CXCL2, CXCL3, CXCL8, CXCR4, CYBA, CYP1A1, DACH1, DDIT3, DDIT4, DDIT4L, DEGS2, DENND2B, DENND3, DEPP1, DGKD, DHRS3, DIO3, DIP2B, DKK2, DMD, DNAJA4, DST, DUSP1, DUSP5, DUSP6, EGR1, EGR2, EGR3, ELL2, EMCN, ENPP2, ENTPD1, EPB41L2, EPHA3, EPSTI1, ERRFI1, ESM1, EVL, F3, F8, FABP4, FADS3, FAM107A, FAM124B, FAM174B, FAM89A, FAM90A1, FAP, FBLIM1, FBXO34, FCHSD2, FCN3, FGF12, FGF18, FGF2, FGFR1, FHL2, FILIP1, FILIP1L, FLNC, FLT4, FNBP1, FNIP2, FOSL1, FRMD4B, FTH1, FUOM, FUT8, FXYD6, GADD45A, GAREM1, GATA2, GBE1, GBP1, GCH1, GCNT1, GCNT2, GLIPR2, GNLY, GPIHBP1, GPM6B, GPRC5A, GPRC5B, GPX3, GSTM3, GUCY1A1, H1-0, HBEGF, HECW2, HERC5, HES4, HIF3A, HLX, HMCN1, HMGA1, HMGB3, HMGCS1, HSPA2, HSPA5, ID4, IFI27, IFI27L2, IFI44, IFI44L, IFI6, IFIT2, IFIT3, IFITM1, IFRD1, IGFBP5, IL13RA2, IL32, IMPG2, IRF6, ISG15, ISG20, ITGA10, ITGA8, ITGB5, ITPR2, ITPRIP, ITSN2, JAG2, JUP, KANK1, KANK2, KCNJ2, KCNN2, KCNN3, KDM6B, KLHL21, KRT19, KYNU, LAMA2, LAP3, LAPTM5, LCP2, LEPR, LEPROTL1, LGALS3BP, LGALS9, LPCAT2, LRIG1, LRRK2, LSS, LTBP1, LTC4S, LURAP1L, LY6K, MAFB, MAP1B, MAP4K2, MAST4, MCC, MDK, MEDAG, MERTK, MIDN, MMP2, MOB3C, MSX1, MT1E, MTHFD2, MTUS1, MX1, MX2, MYEF2, MYL9, MYO10, MYZAP, N4BP3, NABP1, NAV2, NCALD, NDRG1, NDRG4, NEBL, NEDD9, NES, NFATC4, NFIX, NHERF2, NIBAN1, NKX3-1, NOTCH4, NPNT, NPR3, NPTX2, NR4A1, NR4A2, NR4A3, NSG1, NTN1, NTRK2, OAS3, OSBPL3, PAK1, PALM, PALMD, PAPSS2, PDE4D, PDGFA, PDGFB, PDGFC, PDGFD, PDGFRL, PDK3, PDZRN3, PELI1, PGAP1, PHLDB1, PI16, PKIA, PKIG, PLA2G4A, PLCD3, PLCL1, PLEKHA2, PLEKHG2, PLK3, PLLP, PLPP1, PLS3, PNP, PPP1R14A, PPP1R15B, PPP1R2, PPP1R9A, PRC1, PREX1, PRKD1, PRPF40B, PTGER4, PTGS2, PTP4A3, PTPN6, PTPRG, RAB31, RAMP2, RAPGEF5, RASD1, RASGRP2, RASGRP3, RASSF3, RASSF4, RBMS3, RCAN1, RCAN2, RDX, RGS5, RHOB, RND3, RNF144B, RNF19B, ROBO3, RPGR, RPS6KA5, RSAD2, RUNDC3B, S100A4, S1PR1, SAT1, SCGB3A1, SCIN, SDF2L1, SDR16C5, SERPINE2, SETBP1, SGCE, SGIP1, SGK1, SHTN1, SLC12A2, SLC14A1, SLC1A4, SLC39A8, SLC4A7, SLC6A6, SLC7A11, SLITRK4, SMAD6, SMC4, SMIM3, SMS, SMTN, SORBS2, SOS1, SOX5, SPEN, SPRY1, SQSTM1, SRGN, SRP14, SSTR1, SSUH2, STC1, STK17B, STMN1, STON2, STXBP6, SYNE1, SYNJ2, SYNM, SYP, SYT1, TBX3, TC2N, TCF7L2, TCIM, TGFB1, TGFB2, TGFB3, TGFBR1, TGM2, THSD4, THSD7A, TIMP3, TLE1, TMEM100, TMEM178A, TMEM38B, TMEM47, TNFRSF25, TNFRSF4, TNS1, TP53I11, TPM1, TPM2, TRAF1, TSC22D1, TSPAN13, TSPAN2, UACA, ULK1, UNC5B, USP54, UTRN, VANGL2, VCAM1, WARS1, XAF1, XG, ZBTB10, ZCCHC14, ZEB2, ZNF331, ZNF503, ZNF618, ZNF704, ZNF764

Column: 44161_2025_655_MOESM12_ESM.xlsx-EDF2f-Unnamed_5
Genes (46): ABCG2, ACKR1, ADGRG6, AQP1, ARL4A, BGN, BMP4, CADM3, CEBPD, CSF2RB, ENTPD1, FBN1, FGL2, GJC2, HAPLN3, IGFBP4, IL1R1, LFNG, LIFR, LRG1, MRAS, NET1, NOSTRIN, NR2F2, NRP2, NT5E, NUAK1, ODC1, PCDH7, PRELP, PTGS1, RASA4, RBMS3, SELP, SIRPA, SLCO2A1, SNCG, TIMP2, TLL1, TMEM176A, TMEM176B, TSPAN5, VCAN, VIM, VWF, ZFP36L2

Column: 44161_2025_655_MOESM12_ESM.xlsx-EDF2f-Unnamed_6
Genes (173): ACER2, ACKR5, ACTN1, ADAMTSL1, AGRP, AMIGO2, ANKRD61, ANPEP, ANXA9, APOE, ARRB1, ASAP3, BACE2, BAIAP2, BCL3, BNIP3L, CAPG, CD47, CD9, CFB, CHN2, CHP2, CPNE2, CPNE8, CREB3L4, CSRP2, CTNNAL1, CTSC, CXXC4, CYB5A, CYP4B1, CYSLTR1, DCTN1, DENND2D, DNAJC6, DNM3, EBF1, EEF1B2, EHD4, EIF4B, EMCN, EMILIN2, EMP3, ENG, FABP4, FABP5, FAM124A, FAM221A, FBLN5, FKBP11, FMO2, FTH1, GAS7, GCOM1, GDI2, GM2A, GOLM1, GPCPD1, GPX1, GRAMD4, GRINA, HLA-E, HS3ST1, HS3ST4, HSD3B7, ICAM1, ICOSLG, IFITM2, IL13RA1, IL6ST, INTS3, ISYNA1, ITGB4, ITPR1, KANK1, KIF5C, KLK8, LBP, LEPR, LGALS3, LGMN, LHX6, LPCAT2, LSM1, MASP1, MED27, MMP2, MRRF, MT-CO3, MT-CYB, MT-ND2, MT-ND4, MT-ND5, MT-ND6, MYH9, NDRG1, NQO1, NRROS, PAM, PDE9A, PDIA5, PDLIM7, PDS5B, PDZD2, PLEKHA7, PLVAP, PNMA1, PPP1R3B, PRKAG2, PROCR, PRPF40B, PRSS23, PTK2B, PTK7, PTN, RAB3IL1, RBM12B, RET, RND2, RPL10A, RPL12, RPL17, RPL23A, RPL36A, RPL4, RPL6, RPL7, RPL7A, RPLP0, RPS12, RPS15, RPS19, RPS2, RPS20, RPS23, RPS26, RPS27A, RPS6, RPS7, RPS9, RPSA, RTN3, SAT1, SCN1B, SECTM1, SELE, SH2B2, SLC25A4, SLC52A3, SLCO2B1, SLFN12, SORBS2, SPINT2, SYT15, TACR1, TAGLN, TCF7L1, TES, THSD7A, TLCD1, TMEM252, TMSB10, TNFRSF1A, TRPV4, TSC22D1, TSKU, TTC21A, TYW3, UPP1, VAT1, VMP1, ZNF521, ZNF583

Column: 44161_2025_655_MOESM12_ESM.xlsx-EDF2f-Unnamed_7
Genes (490): ABI3BP, ABL1, ACACB, ACCS, ACKR2, ACKR3, ACKR4, ACP5, ADIRF, AGPAT2, AGRN, AHNAK, AKAP12, AKR1C1, AKR1C2, ALCAM, ALDH1A1, ALDH1A2, ALDH5A1, ALS2CL, ANTXR2, ANXA2, ANXA3, APOL1, AR, ARAP2, ARHGAP10, ARHGAP26, ARHGAP6, ARL4C, ARL6IP1, ATP2B1, BAMBI, BEX1, BEX2, BEX5, BHLHE41, BMP2K, BMP6, BMX, BTBD7, BTG2, C1QTNF1, C1S, C7, CA5B, CABLES1, CACNA2D1, CACNG8, CAMKK1, CAPRIN2, CAVIN2, CCDC102B, CCDC3, CCDC71L, CCDC80, CCL14, CCL2, CCL21, CCN2, CCND1, CD14, CD52, CD82, CDA, CDC25B, CDKN1C, CDO1, CEBPB, CENPE, CEP126, CEP162, CEP192, CEP85L, CERS6, CFH, CH25H, CHRDL1, CLDN10, CLDN11, CLEC14A, CLEC3B, CLIC3, CLSTN3, CLU, CMKLR1, COL5A1, COL9A3, COLEC12, CPE, CPT1A, CPVL, CPXM2, CRHBP, CRTAC1, CSF1, CST3, CTTNBP2, CXCL2, CXCL3, CYP1B1, DAAM1, DAPK1, DDX60L, DEPP1, DIXDC1, DKK3, DLL1, DNAJB1, DNAJC13, DNASE1L3, DOCK8, DPEP2, DPP4, DPY19L4, DROSHA, DSEL, DSG2, DUSP23, DUSP4, DYNC2H1, EDN1, EEIG2, EFEMP1, EGR1, ELN, ENTREP1, EPB41L3, EPHA2, ERRFI1, ETV1, EXOC6, F2R, FAM107B, FAM110D, FAM184A, FBLN2, FCHSD2, FGF2, FGFR3, FILIP1L, FKBP5, FLNB, FMOD, FNBP1, FOS, FOSB, FOXC1, FOXC2, FOXP2, FRMD4B, FRMD6, GADD45B, GALNT15, GATA2, GATA6, GBP4, GCHFR, GGT5, GIMAP7, GIT1, GNAL, GNAS, GNB5, GOLGA8A, GPM6A, GPRASP1, GPRC5C, GUCY1A1, H1-10, HAS2, HECTD2, HEG1, HES1, HES5, HGF, HHEX, HIF3A, HIVEP1, HMCN1, HMGN5, HOMER3, HOPX, HRCT1, HS3ST2, HSPA1A, HSPB8, HSPG2, HTRA1, HYAL2, HYCC1, ID1, ID2, IER3, IER5, IFT122, IFT80, IGF1, IGFBP6, IL6, ING2, INTS6, IPCEF1, ISLR, ITGA2, ITGB8, ITPR2, JADE2, JUN, JUND, KALRN, KANSL1L, KAT2A, KAT2B, KBTBD11, KCNN3, KCTD12, KIF20B, KLF10, KLF2, KLF4, KLHL13, KLHL3, KLHL4, KPNA5, KRT15, KRT7, L1CAM, LAMA4, LAMB1, LAPTM5, LGALS9, LIMS1, LMO2, LMO4, LPCAT4, LRATD2, LRIG1, LRP5, LRRC1, LRRC32, LRRK2, LTBP1, LTBP2, LTBP4, LTC4S, LYST, LYVE1, MAF, MAFB, MALL, MAN1A1, MAN1C1, MAOA, MARCKS, MARVELD1, MAST3, MBP, MDFIC, MDK, MEDAG, MEIS2, METRNL, MGP, MGST1, MKNK2, MLPH, MMRN1, MOB1B, MPP7, MPZL2, MRTFB, MT1E, MT1X, MT2A, MTUS1, MYCN, MYEF2, MYH10, MYRIP, NALF1, NBEA, NCEH1, NDRG4, NHS, NINL, NKTR, NNMT, NOTCH1, NPPC, NPR1, NR1D1, NR2F1, NSUN6, NTN1, NTN4, NTS, NUDT4, OLFM1, OSBPL1A, OTUD1, PAK1, PAK3, PALD1, PALLD, PARD3, PARD6G, PARM1, PCDH19, PCDH9, PCDHB16, PCLO, PDE1A, PDE4B, PDE4D, PDE7B, PDGFC, PDK4, PECAM1, PERP, PGM5, PHF10, PIEZO1, PITPNM3, PKHD1L1, PKIA, PLA1A, PLA2G4A, PLA2R1, PLAAT4, PLAC9, PLAT, PLCE1, PLCG2, PLCXD3, PLEKHA4, PLIN5, PLOD2, PLSCR4, PLXDC2, PLXNA4, PLXND1, PMEPA1, POF1B, POSTN, PPM1F, PPP1R16B, PPP1R9A, PRCP, PRICKLE1, PRKAA2, PROX1, PRUNE2, PRXL2A, PTGDS, PTGIS, PTGS2, PTPN3, PTPRE, PTPRF, PXDC1, PYROXD2, RAB11FIP1, RAB3C, RADIL, RAMP3, RAP2B, RAPGEF5, RASSF9, RCAN3, RELN, RHOBTB3, RHOU, RNASE1, RND3, RNF152, RRAD, RSPO3, RYR3, S100A10, S100A6, S1PR1, SAMD5, SAMD9L, SCARA3, SCG3, SCN3B, SCN9A, SDC2, SELL, SEMA3D, SEMA3E, SEMA3F, SEMA4A, SERPINB1, SERPINB9, SESN3, SETBP1, SFMBT2, SFRP1, SGCE, SGMS2, SH3BP5, SH3RF3, SHTN1, SKIL, SLC12A9, SLC24A1, SLC38A1, SLC38A2, SLC40A1, SLC8A1, SLC9A7, SLC9A9, SLPI, SMAD6, SMAD7, SMAD9, SNCA, SNTB2, SOX4, SOX7, SPOCK2, SRPX, SSPN, ST3GAL5, ST8SIA6, STAB1, STARD9, STOX2, STXBP6, SULF1, SYNE1, SYNE2, TACSTD2, TAGAP, TANC2, TBX1, TCEAL2, TFF3, TFPI, TGM2, THBD, THBS3, TIAM1, TIMP1, TIPARP, TIPE3, TLE1, TLE4, TMEM88, TMEM98, TMOD1, TMTC1, TNFRSF11A, TPPP3, TRIB1, TSC22D3, TSHZ2, TSPAN1, TSPAN12, TSPYL2, TTC21B, TTN, TXNDC16, TXNIP, TXNRD2, UBA7, UCHL1, UCP2, UHRF2, ULK1, USP13, UTRN, VCAM1, VEGFA, VEGFC, WDR91, WFS1, ZBTB7A, ZDHHC17, ZFHX3, ZFPM2, ZMAT1, ZMYND8, ZNF467, ZNF528, ZNF618, ZNF711, ZNF808

Column: 44161_2025_655_MOESM12_ESM.xlsx-EDF2f-Unnamed_10
Genes (47): ABCB1, ADGRF5, ADGRL4, AQP1, ARHGAP18, CD200, CD300LG, CD34, CD36, CDH13, CLIC5, COL4A1, COL4A2, CXCL12, DGKH, DHRS3, EFNB1, ETS1, FLT1, GJA1, GNG11, GPIHBP1, ID1, ITGA6, JUP, KDR, KITLG, LAMA4, LAMB1, LIPE, MGLL, NRP1, PAPSS2, PLS3, PTP4A3, PXDN, RASGRP2, RGCC, SEMA6D, SERPINH1, SPARC, SPARCL1, TCF4, TMEM204, TP53I11, TSPAN13, TUBA1A

Column: 44161_2025_655_MOESM12_ESM.xlsx-EDF2f-Unnamed_11
Genes (143): ABLIM3, AKR1C1, APLNR, AQP7, ARAP3, BICD2, C1QTNF9, C1orf54, CA4, CA8, CAPN2, CAV1, CAV2, CCDC85A, CCDC85B, CD247, CD38, CD44, CD81, CDC42EP1, CDH23, CDH5, CEACAM1, CFL1, CHD9, CHEK2, CKB, CNN2, CNOT2, CORO6, CSNK1A1, CTNNBIP1, CYTH1, CYYR1, DOK4, DUSP1, DUSP3, DYSF, EEPD1, EFR3B, EGFL7, EHD1, EHD2, ELK3, FABP4, FABP5, FMNL1, FSCN1, GBA2, GIMAP6, GNAS, GPR17, GSTM1, HDAC7, HSPA12B, HSPG2, IFI16, IGFBP3, ILK, IMPDH1, INF2, ITPKB, ITPR2, JAM2, KCNA5, KIAA0040, KIAA1217, KLF6, LGALS3BP, LGALS9, LIMCH1, LIMS2, LPL, LRRC3, MARCKS, MCF2L, MPRIP, MYADM, MYCT1, MYL6, NDEL1, NID1, NID2, NOS3, NREP, OAZ2, PALM2AKAP2, PITPNC1, PLEKHO1, PLOD1, PNKD, PPIC, PPP1R2, PRKCG, PYGM, RAB26, RAPGEF1, RIC1, RIN3, ROBO4, RPS6KA2, RTKN2, RUSC2, S100A1, S100A11, S100A6, SH2B3, SH2D3C, SLC10A7, SLC28A2, SOX7, SPAG9, SPATA13, SPRED2, SPTAN1, SSH2, SSUH2, TAX1BP3, TCF15, THRSP, TIMP4, TMEM123, TMEM88, TMPRSS11A, TP53INP2, TPM4, TPPP3, TSPAN2, TSPAN6, TSPAN7, TUBB2A, TUSC3, UBB, UCP2, USHBP1, VAMP3, VWA3A, WASF2, WASL, YBX1, ZBTB46, ZNF318, ZNF366

Column: 44161_2025_655_MOESM12_ESM.xlsx-EDF2f-Unnamed_12
Genes (401): A2M, ABCB8, ACE, ADA, ADAM22, ADAMTS9, ADD3, ADGRE5, ADGRG1, ADRB2, AEBP1, AGAP1, AIF1L, ALG14, ALPL, ANGPT2, ANGPTL2, ANKRD28, ANKRD65, AOC3, APCDD1, APLN, APOL4, APOLD1, AQP3, AREG, ARHGDIB, ARHGEF15, ARHGEF17, ARHGEF40, ARL15, ARRDC2, ASS1, ATOH8, ATOSA, ATP2A3, AXIN2, BAZ1A, BCL2, BCL2L11, BGN, BLTP3B, BST2, BTNL9, CA2, CA5B, CAB39L, CACHD1, CACNA1C, CADM1, CCDC146, CCDC167, CCDC3, CCDC34, CCND1, CD9, CDC14B, CDC42EP2, CDK6, CDS1, CEMIP2, CENPF, CHCHD10, CHKA, CHMP1B, CHMP7, CHRM3, CITED2, CKAP2, CLASP1, CLDN15, CLEC14A, CLEC2B, COL12A1, COL13A1, COL15A1, COL21A1, COL6A2, CPEB4, CPM, CRIP1, CRYBG3, CTNNB1, CTSH, CUBN, CXCL16, CXCR4, CYB5D2, CYBA, CYGB, CYP1A1, CYP27A1, CYSLTR1, CYTL1, DACH1, DBF4, DGKD, DGKZ, DIP2B, DLC1, DLL4, DNAJA4, DUSP6, DYNC1I1, EDNRB, EFNB2, EMCN, ENG, ENPP2, EPAS1, EPS8, ESM1, EXD3, EXOC3L1, EXOC3L2, F2RL3, FADS3, FAM107A, FAM13C, FAM167B, FAP, FASN, FASTKD1, FBXO32, FCN3, FGF12, FGFR1, FHL1, FILIP1, FLT4, FMO2, FRAT2, FTL, FXYD1, GABRE, GALNT15, GAS2L3, GASK1B, GBE1, GDPD3, GGA1, GGT5, GHR, GIMAP7, GLDN, GLIS2, GLRX, GNAI1, GNG2, GNLY, GPR146, GPR4, GPRC5B, GPX3, GSN, H1-0, H1-2, HBEGF, HDAC9, HECW2, HEY1, HIPK2, HLX, HMCN1, HMOX1, HOXD10, HS3ST1, HTRA1, ID3, IFI27, IFI27L2, IFI6, IFIT1, IFIT3, IFRD1, IGFBP7, IL16, IL32, INHBB, INSR, IPO11, IRAG2, IRF2BPL, ISG15, ITGA1, ITGA10, ITGA8, ITGB5, ITIH5, IVNS1ABP, JAG2, JDP2, KALRN, KANK2, KCNJ15, KCNJ2, KCNK5, KCNN2, KCNN3, KYNU, LAYN, LBH, LCAT, LCORL, LCP2, LDHB, LEPR, LEPROTL1, LGALS1, LPAR6, LPCAT2, LRATD1, LRRC17, LRRC37B, LXN, LY6K, MAOA, MAP1B, MAP4K2, MARCHF3, MCC, MDFIC, MEF2C, MLEC, MMP2, MSX1, MTUS1, MX2, MXRA5, MYL9, MYLK, MYO10, MYO1B, MYZAP, NAV3, NCALD, NES, NEURL1B, NHERF2, NIBAN1, NLK, NMNAT2, NOTCH4, NPNT, NPTX2, NQO1, NUPR1, OAF, OAS2, OPA3, ORAI2, OSBPL1A, PALMD, PASK, PCDH12, PCDH17, PCDHB4, PDE4B, PDE7B, PDGFB, PDGFD, PGS1, PHLDB1, PHLPP1, PIEZO2, PIK3R3, PKIG, PLA2G4A, PLAU, PLCD3, PLEKHH2, PLK2, PLPP1, PLPP2, PLPP3, PLVAP, PNP, PODXL, PPFIBP1, PPP1R10, PPP1R3C, PRDM1, PREX1, PRKD1, PRPF40B, PRSS23, PTPN4, PTPN6, PTPRG, RAB31, RASGEF1B, RASGRP3, RBP7, RCAN1, RCAN2, RCSD1, RDX, RFLNB, RGL1, RGS3, RHBDF2, RHOJ, RNF144B, RNF152, RSAD2, RUNDC3B, S100A4, SAV1, SCGB3A1, SCNN1B, SCUBE2, SDF2L1, SERINC5, SERPINI1, SERTAD1, SESN2, SGIP1, SGK1, SH3PXD2A, SHC2, SIPA1L2, SLC10A6, SLC12A7, SLC14A1, SLC22A23, SLC25A42, SLC27A3, SLC39A14, SLC6A6, SLC7A11, SLC9B2, SLCO2A1, SLCO2B1, SLCO3A1, SLFN5, SMAD6, SMAD9, SMIM10L1, SMIM3, SMTN, SMYD2, SNAI2, SORBS2, SOS1, SPEN, SPOCK2, SPP1, SPRY1, SPRY4, SQSTM1, ST8SIA4, STK4, SWT1, SYNM, SZT2, TACC3, TAGLN, TBX3, TC2N, TCIM, TGFB1, TGFBR1, THBD, THBS1, TIMP3, TM4SF18, TMEM37, TMEM38B, TMEM47, TMEM70, TNFRSF25, TNFRSF4, TNMD, TOP1MT, TOX2, TPM1, TRPS1, TSC22D1, TSHZ1, TSPAN15, TTC38, TUBA1B, TXNRD1, UACA, UNC5B, USP13, USP19, VANGL2, VAV3, VWA1, XAF1, XG, ZBTB33, ZDHHC14, ZMYND8, ZNF10, ZNF503, ZNF703, ZNF704, ZNF764, ZNF827

Column: 44161_2025_655_MOESM12_ESM.xlsx-EDF2f-Unnamed_15
Genes (13): APOE, CD34, CDK6, CSF2RB, FAM13C, LPAR6, MCTP1, PLIN2, PLTP, PLVAP, PLXNB2, RASA4, SCARB1

Column: 44161_2025_655_MOESM12_ESM.xlsx-EDF2f-Unnamed_16
Genes (137): A4GALT, ABCA3, ABCB1, ABCG2, AGAP2, APCDD1, APOBEC3B, ATP1B3, BPTF, C1orf115, CAND2, CBFA2T2, CCR9, CDC23, CENPB, CHCHD6, CLCN2, CLDN34, CLPX, COL13A1, CPEB4, CRACR2B, CRMP1, CTSA, CUBN, DIRAS2, DPF2, ECT2, EEA1, EIF4H, ENTPD1, ERMAP, FAM13A, FAM174A, FAM187B, FBF1, FBRS, FERMT1, FXYD5, GALNT15, GATAD2B, GBP6, GPI, HLA-A, HMGB3, HOXD9, IER5L, IFI16, IFNAR1, ITGB4, ITIH5, KIF20A, KLC2, LMNA, LRAT, LRRC41, LUC7L, LYSMD4, MAOA, MCMDC2, METTL16, MFAP3, MIF, MT-ND5, MT-ND6, MYC, NAV2, NCOA5, NDRG1, NDUFA6, NIN, NLGN3, NOS1AP, NRROS, OLFML2A, PCP4L1, PHYHIPL, PLP2, PNPLA2, PPP1R1A, PRG2, PRICKLE3, PRODH, PROM1, QPCTL, RASAL1, RASGEF1C, RB1, RCBTB2, RNASEH1, RPL10, RPL10A, RPL12, RPL13, RPL13A, RPL17, RPL19, RPL21, RPL23, RPL26, RPL3, RPL31, RPL32, RPL36, RPL36A, RPLP0, RPS12, RPS13, RPS15A, RPS18, RPS2, RPS28, RPS3A, RPS6, SETD4, SGCE, SGIP1, SLC14A1, SLC16A4, SLC35F2, SLC39A10, SLC3A2, SNPH, SSBP1, ST3GAL6, STAT5A, STK11, SYT13, SYT15, TAGLN, TGFBR3, TGIF1, THOC1, TIGD3, VWF, WDR89, ZBED4

Column: 44161_2025_655_MOESM12_ESM.xlsx-EDF2f-Unnamed_17
Genes (266): ACKR1, ADA, ADGRL4, ADM5, AEBP1, AGPAT2, ANGPT2, ANGPTL2, ANGPTL4, ANKRD65, ANXA2, AOC3, APLNR, APOD, AQP1, AQP3, ARHGEF15, ARL4A, AVPR2, BAALC, BMP2, C1QTNF1, C1R, C1S, CA8, CADM3, CAMK2N1, CBLB, CBR3, CCBE1, CCDC28B, CCL14, CCL19, CCL23, CCSER1, CD14, CD320, CD36, CD74, CD9, CDC25B, CDC42EP2, CDKL1, CDKN3, CEMIP2, CFD, CHST1, CHST15, CLDN15, CLDN5, CLEC7A, CLSTN3, COL15A1, COL17A1, COL1A1, COL1A2, COL3A1, COL5A1, COL6A2, COL6A3, COTL1, CPVL, CPXM2, CRISPLD2, CRYAB, CSRP2, CST3, CTHRC1, CTNNAL1, CTSC, CTSH, CTTNBP2, CXCL14, CYSLTR1, CYTL1, DCN, DMKN, DNASE1L3, DRC11, DSC2, DSG2, DTNA, DUSP23, EDIL3, EGLN3, EMILIN2, ENG, EPS8, F2RL3, FABP4, FABP5, FAM110B, FAM110D, FAM167B, FBLN1, FGFBP1, FGL2, FLRT2, FMO2, FRMD3, FSCN1, FXYD3, G0S2, GAS7, GASK1B, GATA3, GBE1, GGT5, GLDN, GNA14, GPIHBP1, GPNMB, GSN, GYPC, HDAC9, HLA-DMA, HLA-DPA1, HLA-DPB1, HLA-DQA1, HLA-DQA2, HLA-DQB1, HLA-DRA, HLA-DRB1, HLA-DRB5, HMOX1, HSD3B7, HSPA8, IFITM1, IGFBP7, IL33, INMT, INPP4B, INSIG2, ITGA2, ITGA6, ITM2A, JAM2, KCNJ15, KLHL3, KRT1, KRT14, KRT15, KRT17, KRT5, KRTDAP, L1CAM, LAMA5, LAMC2, LAT, LCN6, LGALS7B, LHFPL2, LIFR, LPCAT4, LRRC1, LUM, LY6E, LYZ, MARCKSL1, MATN2, MED24, MEOX1, MGLL, MGST1, MLPH, MMP1, MSC, MTHFD2, MYLK, NAV3, NEURL1B, NMNAT2, NOSTRIN, NPAS3, NQO1, NRGN, NRP1, NRP2, NUPR1, OLFM1, ORAI2, OSBPL1A, PCDH12, PCDH19, PCSK6, PDGFRA, PDK4, PLPP2, PPM1F, PPP1R3C, PRCP, PRDX4, PRSS23, PRXL2A, PTGDS, PXDN, RAB11FIP5, RAB3IL1, RAMP3, RAPGEF3, RARRES2, RBP4, RBP5, REEP1, RHBDF2, RHOJ, RHOU, ROBO1, S100A10, S100A14, S100A2, SAMD4A, SCD, SCN9A, SDR16C5, SECTM1, SELE, SELENON, SELP, SEMA6D, SERPINF1, SFRP2, SH3BP5, SH3PXD2B, SHISA2, SLC10A6, SLC16A3, SLC38A1, SLC43A2, SLC5A3, SLCO4A1, SLIT3, SMAD1, SNCA, SNCG, SOD2, SOD3, SPARC, SPP1, STK32B, TACR1, TENM2, TESC, TFPI, TIAM1, TLL1, TM4SF18, TMEM204, TMEM70, TNFAIP6, TNMD, TOP1MT, TRIB3, TRIM25, TSHZ2, TSPAN1, TSPAN12, TSPAN7, UBD, UPP1, VAMP8, VWA1, ZDHHC17, ZNF385D, ZNF467, ZNF608

Column: 44161_2025_655_MOESM12_ESM.xlsx-EDF2f-Unnamed_20
Genes (5): CPEB4, IER5L, MYC, NAV2, NDRG1

Column: 44161_2025_655_MOESM12_ESM.xlsx-EDF2f-Unnamed_21
Genes (145): A4GALT, ABCA3, ABCB1, ABCG2, AGAP2, APCDD1, APOBEC3B, APOE, ATP1B3, BPTF, C1orf115, CAND2, CBFA2T2, CCR9, CD34, CDC23, CDK6, CENPB, CHCHD6, CLCN2, CLDN34, CLPX, COL13A1, CRACR2B, CRMP1, CSF2RB, CTSA, CUBN, DIRAS2, DPF2, ECT2, EEA1, EIF4H, ENTPD1, ERMAP, FAM13A, FAM13C, FAM174A, FAM187B, FBF1, FBRS, FERMT1, FXYD5, GALNT15, GATAD2B, GBP6, GPI, HLA-A, HMGB3, HOXD9, IFI16, IFNAR1, ITGB4, ITIH5, KIF20A, KLC2, LMNA, LPAR6, LRAT, LRRC41, LUC7L, LYSMD4, MAOA, MCMDC2, MCTP1, METTL16, MFAP3, MIF, MT-ND5, MT-ND6, NCOA5, NDUFA6, NIN, NLGN3, NOS1AP, NRROS, OLFML2A, PCP4L1, PHYHIPL, PLIN2, PLP2, PLTP, PLVAP, PLXNB2, PNPLA2, PPP1R1A, PRG2, PRICKLE3, PRODH, PROM1, QPCTL, RASA4, RASAL1, RASGEF1C, RB1, RCBTB2, RNASEH1, RPL10, RPL10A, RPL12, RPL13, RPL13A, RPL17, RPL19, RPL21, RPL23, RPL26, RPL3, RPL31, RPL32, RPL36, RPL36A, RPLP0, RPS12, RPS13, RPS15A, RPS18, RPS2, RPS28, RPS3A, RPS6, SCARB1, SETD4, SGCE, SGIP1, SLC14A1, SLC16A4, SLC35F2, SLC39A10, SLC3A2, SNPH, SSBP1, ST3GAL6, STAT5A, STK11, SYT13, SYT15, TAGLN, TGFBR3, TGIF1, THOC1, TIGD3, VWF, WDR89, ZBED4

Column: 44161_2025_655_MOESM12_ESM.xlsx-EDF2f-Unnamed_22
Genes (281): ABHD5, ABL2, ADAMTS1, ADAMTS4, ADM, AKAP12, ANKRD37, ANKRD65, APOLD1, ARC, ARID5A, ARID5B, ARL4C, ARL5B, ARRDC3, ATF3, AXIN2, AZIN2, B3GNT5, BAG3, BASP1, BATF, BATF3, BAZ1A, BCL2, BCL3, BCL6, BCOR, BDKRB1, BDKRB2, BHLHE40, BIRC3, BMP2, BRD2, BTG2, C2CD4A, C2CD4B, CAMK2N1, CASP10, CBLB, CBX4, CCDC28B, CCL2, CCN1, CD14, CD274, CD83, CDKN1A, CEBPD, CEMIP2, CH25H, CITED2, CITED4, CKS2, CLEC7A, CNKSR3, COTL1, CSF1, CSF3, CSRNP1, CSRP2, CX3CL1, CXCL10, CXCL11, CXCL16, CXCL2, CXXC5, DDIT3, DLC1, DNAJA4, DNAJB1, DNAJB4, DTNA, DUSP1, DUSP2, DUSP4, DUSP5, EDN1, EGR1, EGR2, EGR3, EHD1, ELL, ERF, EZH2, FOS, FOSB, FOSL1, G0S2, GADD45A, GADD45B, GADD45G, GBP1, GBP5, GDF15, GEM, GPRC5A, GRHL1, HAPLN3, HBEGF, HES1, HES5, HEXIM1, HILPDA, HIVEP1, HIVEP2, HIVEP3, HLA-DQA1, HLA-DQA2, HLA-DQB1, HOXB9, HRH1, HSP90AA1, HSPA1A, HSPA1B, HSPA6, HSPB8, HSPH1, ICAM1, ICAM4, ID3, IER2, IER3, IER5, IFRD1, IL1RAP, IL6, ING1, ING2, INSIG1, INTS6, IPMK, IRF1, IRF2BPL, IRF8, ITPKC, ITPRIP, JDP2, JUN, JUNB, JUND, KCNJ15, KDM6B, KIAA0040, KLF10, KLF2, KLF4, KLF6, KLF7, KLHL21, LDLR, LEF1, LITAF, LONRF3, LRG1, LRRC8B, LYPD5, MAFF, MAP2K3, MAP3K8, MID1IP1, MIDEAS, MIDN, MSC, MSX1, MT1A, MT1E, MT1G, MT1M, MT1X, MT2A, MYADM, NAMPT, NCOA7, NEDD9, NFIL3, NFKBIA, NFKBIZ, NMB, NR4A1, NR4A2, NR6A1, NRARP, NSUN6, NUAK2, OASL, OLFM2, PDLIM3, PELI1, PFKFB3, PHLDA1, PHLDA2, PHLDB2, PIM1, PLEKHG2, PLEKHO1, PLEKHO2, PLIN5, PLK3, PLPP3, PMAIP1, PPP1R10, PPP1R15A, PPP1R15B, PPTC7, PRDM1, PSD3, RAB3IL1, RALGDS, REL, RGL1, RGS16, RGS2, RGS3, RHOU, RIPK2, RND1, RNF122, RNF19B, RRAD, SAMD4A, SAV1, SCD, SECTM1, SELE, SEMA4A, SERPINB9, SERPINE1, SERTAD1, SESN2, SGK1, SHISA2, SLAMF1, SLC10A6, SLC16A3, SLC25A25, SLC25A44, SLC2A3, SMAD7, SNAI1, SNAP25, SOCS1, SOCS2, SOCS3, SOX17, SPRY4, SRF, ST8SIA4, STC2, STX11, TAF4B, TANK, TGFB3, TIFA, TIPARP, TMEM70, TNFAIP2, TNFAIP3, TNFAIP8, TNFRSF10D, TNFRSF12A, TNFSF9, TOP2A, TRAF1, TRIB1, TRIB3, TRIM16, TSC22D1, TSC22D2, TUBB2A, TUBB2B, UBD, UBE2S, UGCG, UPP1, VEGFA, YPEL2, ZBTB10, ZC3H12A, ZFP36, ZNF503

Column: 44161_2025_655_MOESM14_ESM.xlsx-EDF4a-Unnamed_13
Genes (144): AR, ARNT, ARX, ATF1, ATF2, ATF3, ATF4, BRCA1, CDKN1A, CDX1, CDX2, CEBPA, CEBPB, CEBPD, CEBPE, CREB1, CREM, CTNNB1, CUX1, E2F1, E2F2, E2F3, E2F4, EBF1, EEF1A1, EGR1, ELK1, ESR1, ESR2, ETS1, ETS2, ETV4, FEV, FLI1, FOS, FOXO1, FOXO3, GATA1, GATA4, GLI1, GLI2, HBP1, HIF1A, HMGA1, HMGA2, HNF1A, HNF1B, HNF4A, HOXA1, HOXA10, HOXA5, HOXD3, IRF9, JUN, JUNB, JUND, KLF16, KLF6, LEF1, MITF, MYBL1, MYBL2, MYC, MYOD1, NFATC1, NFATC2, NFE2L2, NFIA, NFIC, NFKB1, NFYA, NKX2-1, NOTCH1, NOTCH3, NOTCH4, NR1H2, NR1H3, NR2E1, NR2F1, PAX3, PAX5, PAX8, PDX1, PGR, PHOX2A, POU1F1, POU2F2, POU3F1, POU3F2, POU3F3, POU5F1, PPARA, PPARD, PPARG, RARA, RARB, RARG, RBPJ, REL, RELA, REST, RUNX1, RUNX2, RXRA, RXRB, RXRG, SMAD1, SMAD2, SMAD3, SMAD4, SMAD5, SMAD6, SMAD7, SOX10, SOX2, SP1, SP2, SP3, SP4, SPI1, SREBF1, SREBF2, SRF, STAT1, STAT2, STAT3, STAT5A, STAT5B, STAT6, TBP, TCF7, TCF7L2, TEAD1, TEF, TFAP2A, TFAP2C, TFAP4, TP53, TP73, USF1, USF2, VDR, WT1, YY1

Column: 44161_2025_655_MOESM14_ESM.xlsx-EDF4a-Unnamed_37
Genes (143): AR, ARX, ATF1, ATF2, ATF3, ATF4, ATF6, BCL6, BRCA1, CDKN1A, CDX1, CDX2, CEBPA, CEBPB, CEBPD, CEBPE, CEBPG, CREB1, CREBBP, CREM, CTNNB1, CUX1, DLX5, E2F1, E2F2, E2F3, E2F4, E2F6, EBF1, EGR1, EP300, ESR1, ETS1, ETS2, ETV4, FLI1, FOS, FOXA1, FOXA2, FOXO1, FOXO3, FOXO4, GABPA, GATA2, GATA3, GATA4, GLI1, GLI2, HBP1, HES1, HIF1A, HMGA1, HMGA2, HNF1A, HNF4A, HOXA1, HOXA5, HOXC8, ID1, IRF9, JUN, JUNB, JUND, LEF1, MAZ, MEF2A, MITF, MSX2, MYB, MYBL2, MYC, MYOD1, NFATC2, NFE2L2, NFIA, NFIC, NFKB1, NFYA, NOTCH1, NOTCH3, NOTCH4, NR1H2, NR1H3, NR4A2, NR5A1, OLIG1, PAX3, PAX8, PDX1, PGR, PHOX2A, POU1F1, POU2F2, POU5F1, PPARA, PPARD, PPARG, RARA, RARB, RARG, RBPJ, REL, RELA, RUNX1, RUNX2, RXRA, SMAD1, SMAD2, SMAD3, SMAD4, SMAD5, SMAD7, SOX10, SOX2, SP1, SP2, SP3, SP4, SPI1, SREBF1, SREBF2, SRF, STAT1, STAT2, STAT3, STAT5A, STAT5B, STAT6, TBP, TCF7, TCF7L2, TEAD1, TFAP2A, THRA, THRB, TP53, TP73, USF1, USF2, VDR, WT1, YY1, ZIC2
